Gene lists read by software from the paper's tables and supplementary files (Rummagene). Names were converted to human gene symbols, whatever the organism studied; row order is not kept.

Genes (143): ANXA1, ACTB, PRPS2, GRIN3A, DLD, SLC25A24, ALDH6A1, HMGB1, AIFM1, BCAT2, AKR7A3, GSTP1, CRYL1, NDUFS1, HMGCS2, NQO1, TALDO1, ACAT1, GNAI3, CS, SAR1B, OSGEP, CORO1A, ATP5F1B, MYL6, HNRNPD, STARD10, SERPINA1, NDUFA10, HRNR, PSMA3, VAT1, PDHA1, BLVRB, ALB, AKR1C1, GKN1, LMNA, ENTPD5, NPM1, GLUL, KRT20, LDHB, ALDH1A1, SERPINB1, OGN, RPSA, CTSB, HARS1, UQCRC1, NANS, ACTA2, HADH, PITPNB, PSMC2, EIF5A, PPP1CB, IMPDH2, CYB5A, IDH2, ACADVL, GSTA1, GAPDH, VIM, CNN2, ETFB, ANXA5, GLOD4, ATP5F1A, NAGK, NDUFS3, PTPA, MPST, DBT, ANXA7, DNAJB11, JUP, MDH2, UQCRC2, GALE, DPYSL3, EEF2, FGB, IDH3A, PDHB, PPP1CA, STIP1, TPM2, MDH1, CFB, ATP5PD, GPI, G6PD, ANXA2, PMM2, NNMT, PRDX5, GKN2, PTER, SHFL, TUBA1A, ACTR3, ENO1, ECHS1, COQ9, MSN, MYH9, LGALS3, NDUFS8, LIPF, CALD1, DPYSL2, WARS1, MYL12B, MRPL12, AKR1B10, CAPG, UQCRFS1, ACADS, KRT8, GALK1, PPA2, NDUFA8, AK2, EIF1AY, LYPLA1, CCT2, BLVRA, NDUFS2, HNRNPA2B1, PRDX3, PPP5C, EZR, VDAC1, GOT1, SSB, GMDS, ACO2, CA2, ETFA, PGC, SOD2, PPA1
Column: pone.0042255.s006.docx-0-Protein_symbol
Caption: well as average relative change and p-values are shown in supplementary tables S1 and **S2**  Differentially expressed proteins among non-neoplastic gastric samples, neoplastic without lymph node metastasis and neoplastic with lymph node metastasis by ANOVA one-way analysis. (DOCX)  Click here for additional data file

Genes (120): AKR7A3, PRPS2, LGALS3, AK2, AKR1C1, CAT, CFB, BCAT2, PPA1, ETFB, ACTR3, CKMT2, DPYSL2, GDI2, GMDS, HADH, SAR1B, C3, HSPB6, ALDH5A1, NANS, NNMT, LDHB, UQCRC1, GOT1, VIM, VDAC1, ANXA1, HNRNPD, SERPINB5, NDUFS1, PDHA1, OSGEP, ACO2, ALDH6A1, NDUFA10, ECH1, GSTP1, WARS1, EEF2, MYL6, VBP1, GALE, ATP5F1B, VAT1, GKN2, LMNA, EZR, NDUFV2, PRPH, DNAJC3, ENO1, LYPLA1, PGK1, ACTB, IVD, NDUFS2, PRDX4, TXNDC5, MDH1, IDH2, STARD10, CCT2, HNRNPA2B1, AKR1B10, ANXA4, ACADVL, GKN1, BLVRB, SEPTIN11, MDH2, ANXA11, MSN, AIFM1, NDUFS3, ATP5PD, MYL12B, FGG, ACAT1, GSTA1, LCP1, UQCRFS1, PGC, YWHAZ, PDHB, NDUFA8, UQCRC2, LIPF, ALDH1A1, GAPDH, TPM1, YARS1, OXCT1, GRIN3A, TAGLN, CTSB, HRNR, TUBA1C, FGB, PDIA6, TPM3, HNRNPK, DBT, PTER, PSMA3, DLD, GLUL, KRT19, ATP5F1A, STIP1, NDUFS8, PRDX3, CA2, BLVRA, FKBP4, HSPB1, SLC25A24, PRDX5, ANXA2, TUBA1A
Column: pone.0042255.s005.docx-0-Protein_symbol
Caption: matched peptides, as well as average relative change and p-values are shown in supplementary **tables S1**  Differentially expressed proteins between neoplastic and non-neoplastic gastric samples by paired T-test analysis. (DOCX)  Click here for additional data file

Paper: PMC3408468
